Paper: PMC8941704
Source: Rummagene, which extracts columns of genes from supplementary tables. Genes are given as human symbols even where the study used another organism, and not in the table's order.

Column: sj-docx-1-css-10.1177_24705470221083700.docx-1-ACOXL
Caption: sj-docx-1-css-10.1177_24705470221083700 - Supplemental material for A Novel Approach to Link Genetics and Human MRI Identifies AKAP7-Dependent Subicular/Prefrontal Functional Connectivity as Altered in Suicidality  Click here for additional data file
Genes (25): ACTN1 ADGRB3 AKAP7 ANKFN1 ANO4 APOBEC2 ARAP3 ARL15 ASAP1 ATP10A ATXN7L1 BRI3BP C1orf87 CADPS CAMK2D CAMTA1 CAP2 CATSPERB CDCA8 CDH4 CHMP2B CHRNA4 KIAA1549L METTL24 RMI2

Column: sj-docx-1-css-10.1177_24705470221083700.docx-1-CNTN4
Genes (24): CNTNAP2 CORO2A CSMD3 CTNNA3 DGKB DIP2C DMRT3 DNAH5 DPYS EBAG9 EPB41L3 FAM110C FAM180A FARP1 GLIS3 GRIK1 GRM8 GYG1 HELZ HLTF HS3ST4 HSD17B12 IMMP2L INSIG2

Column: sj-docx-1-css-10.1177_24705470221083700.docx-1-IRF2
Genes (18): FOCAD ITGA6 ITPR3 KCND3 KDM4C LAMA3 LAPTM4B LDB2 LRP1B LSAMP MAML3 MAP10 MTHFD1L MTSS1 MYO10 MYO7B MYOM2 NAV2

Column: sj-docx-1-css-10.1177_24705470221083700.docx-1-NELL2
Genes (23): NFIA NFYA NRXN3 NSMCE1 PDE11A PDE1C PLD5 POU1F1 PRIMA1 PSG4 PSG9 PTPN3 RBM20 RGS7 SART3 SCOC SCTR SGPP1 SH3GLB1 SH3PXD2B SLC25A21 SLC2A13 SLC38A1

Column: sj-docx-1-css-10.1177_24705470221083700.docx-1-SNED1
Genes (23): SOAT1 SORBS1 SPNS3 STARD4 STK24 STX8 SYT6 TC2N TCF12 TEK TMEM117 TMEM132C TNK1 TRIM35 TSHZ2 TTC12 TTC8 TUBA8 TXNRD2 USP24 VCAM1 ZDHHC21 ZNRF1

Column: sj-docx-1-css-10.1177_24705470221083700.docx-2-Gene
Genes (5): AKAP7 FARP1 GRIK1 GRM8 NFIA
